Paper: PMC11667162
Gene lists read by software from the paper's tables and supplementary files (Rummagene). Names were converted to human gene symbols, whatever the organism studied; row order is not kept.

Column: main.nxml-Table_1-Genes
Genes (19): ADH4, AQP7, CDK14, CRISPLD1, EREG, FAP, GPR37, HSPA6, MAGEA6, MME, NPNT, OGDHL, OR51E2, PTCHD4, SACK1A, SLX1B, SNCA, TMT1A, TMTC1

Column: main.nxml-Table_4-Gene_ID
Genes (30): ADH4, ANK1, AQP7, AREG, ATF3, CDK14, CPA4, CRISPLD1, EREG, FAP, FGFBP1, GPR37, HMGA2, HSPA6, KRT4, MAGEA6, MARCOL, MME, NPNT, NTS, OGDHL, OR51E2, PTCHD4, SACK1A, SLX1B, SNCA, SPINK6, TICAM2, TMT1A, TMTC1
